Paper: PMC4896084
Source: Rummagene, which extracts columns of genes from supplementary tables. Genes are given as human symbols even where the study used another organism, and not in the table's order.

Column: v1.xml-Table_2-Symbol
Genes (19): ADRA1A, ADRA2A, ADRA2B, ADRA2C, ADRB2, HTR1A, HTR1B, HTR2A, HTR2B, HTR3A, HTR3B, HTR4, S100A10, SLC18A2, SLC6A2, SLC6A4, SLC6A7, TPH1, TPH2
